Paper: PMC8105667
Source: Rummagene, which extracts columns of genes from supplementary tables. Genes are given as human symbols even where the study used another organism, and not in the table's order.

Column: main.nxml--Symbol
Caption: flavor between the breeds. The genes with large differences in expression are shown in **Table 2**  Expression levels of differentially expressed genes with the most significant differencesEHHADHTECRLNDUFAB1PCCBHIBCHGCDHTPI1
Genes (7): EHHADH, GCDH, HIBCH, NDUFAB1, PCCB, TECRL, TPI1

Column: mmc1.docx-0-Gene_Symbol
Genes (11): ACTR3B, ARPC5, BAP1, HIBCH, KAT7, MCM2, NDUFAB1, PSMC1, SETD2, TECRL, TPI1
